Paper: PMC7648321
Source: Rummagene, which extracts columns of genes from supplementary tables. Genes are given as human symbols even where the study used another organism, and not in the table's order.

Column: 12862_2020_1711_MOESM1_ESM.docx-0-Full_name_1; 12862_2020_1711_MOESM1_ESM.docx-0-Abbr_name
Caption: sequence-convergent genes, positive selection signals were then detected in 24 genes for nocturnal birds, **1**  Additional file 1: Table S1. Adaptively convergent genes for nocturnal, foot-propelled diving or raptorial life history traits. Table S2. The total number of adaptively convergent site mutations (ACSMs) in adaptively convergent genes (ACGs) and the number of expected point mutations under neutral selection. Table S3. Sequence-convergent genes that show positive selection signals in parts or all of the foreground branches regarding nocturnal, foot-propelled diving or raptorial life history traits. Table S4. Adaptively convergent genes supporting for one of the derived convergence hypotheses (Hfoot-a, Hfoot-b, Hfoot-c, Hrap-a and Hrap-b, see Fig. 3). Figure S1. Maximum likelihood gene trees of 43 adaptively convergent genes, supporting one of the tree convergent hypotheses – nocturnality (Hnoc), foot-propelled diving (Hfoot) and raptorial behaviors (Hrap)
Genes (36): TCERG1 ADGRG1 CAPN11 GPR37L1 HDAC11 MTIF3 APOO OGDHL FN1 CCDC85A PTBP2 NT5C3B GYPC INHBA GTF3A MRPL46 GRIN1 SCP2 SLC25A38 NOP16 FBXO9 NCOR2 RBM26 DYNC1LI2 DHRS11 DUSP4 PLCXD2 GRIFIN TNNT2 AP3M1 ZNF750 KIN CREBRF KCNC1 S100Z TRIM66

Column: 12862_2020_1711_MOESM1_ESM.docx-2-Abbr_name
Genes (68): SCP2 SEC22A CNRIP1 NT5C3B MRPL46 CCDC85A BCAS1 GPR37L1 PLCXD2 CCDC127 MMRN2 HDAC11 AKR1B10 TNNT2 SALL1 PPFIA1 ABRAXAS2 GRIN1 TCERG1 RAD51D INHBA APOO TRIP13 S100Z EXTL3 FN1 SLC46A1 CAPN11 ATP4B SLC15A5 MEIOB DYNC1LI2 MTIF3 MRPL19 CCNF CHERP SLC68A1 MXD4 SEMA4D WARS2 GTF3A PTBP2 DUSP4 RBM26 TRIM66 PLCG1 SLC25A38 KPNA2 ZNF750 GRIFIN ADGRG1 NCOR2 AMZ1 DHRS11 FLVCR1 GYPC MBIP NOP16 GLUD1 KIN FBXO9 CBFA2T2 MARK1 FGFBP1 KCNC1 CREBRF AP3M1 OGDHL

Column: 12862_2020_1711_MOESM1_ESM.docx-3-Abbr_name
Genes (49): IL16 PUS7 ATIC MRPL46 CUL5 PTPN7 TFCP2L1 SLX4IP CNDP2 FBXO6 C5 NCAPD3 TRANK1 SLC25A24 HKDC1 TIE1 BAIAP2L2 SQLE MECR FGD6 ALKBH3 KIF21B GGT5 KCNC1 CRISPLD1 SPTY2D1 RCBTB1 CLCN4 RALGPS2 SCP2 LNP1 PYGO1 CAPN3 ICE2 TMEM41A DNAJC10 RAD51D TBP SKIC8 RANBP9 CINP TNNT2 LBR CDK17 KIF14 AP3M1 NDRG1 CFAP43 OLFM4
